Paper: PMC9155969
Gene lists read by software from the paper's tables and supplementary files (Rummagene). Names were converted to human gene symbols, whatever the organism studied; row order is not kept.

Column: 8587273.f1.doc-0-Unnamed_0
Caption: Supplementary Table 1: the differentially expressed genes (DEGs) were identified in the MG samples compared to the normal samples in the GSE85452 dataset. This supplementary table contains 113 DEGs, of which 76 were downregulated and 37 were upregulated  Click here for additional data file
Genes (109): ACTR3, ANKDD1A, ANPEP, C3AR1, CAPZA1, CARD19, CCR1, CD52, CDKN2D, CEMIP2, CEPT1, CHIC2, CHMP1B, CIRBP, CLEC2B, CLP1, CMKLR2, COPB2, CX3CR1, CXCL2, CXXC5, CYBB, DCAF12, DOCK10, DPYD, DUSP12, DUSP19, DUSP2, DYNLL1, E2F2, EGR1, EGR2, EGR3, ELF4, EPSTI1, ERICH1, FAR1, FEM1B, FPR2, FRAT2, GAPT, GCA, GID8, GIMAP1, GIMAP4, GIMAP7, GIMAP8, HDIP1, HHEX, HLA-DRB4, HSPA1A, ID1, IDH1, IER5, IFI44L, IFIT1, IFIT2, IL1B, ING1, IRS2, ISG15, KLF11, KTI12, LEPROTL1, LFNG, LPXN, MAD2L1BP, MAT2A, MNDA, MX1, MX2, MYOF, NABP1, NAGK, NCOA7, NR4A2, NUAK2, PCMT1, PDE4B, PIK3IP1, PIM1, PPP1R2, PREP, PTGS2, RAB10, RGS18, RHOB, RNASEL, RNF10, RTN1, RUNX3, SAMD9, SAMD9L, SERPINB2, SERTAD2, SIK1, SLC30A1, SMDT1, STK38, TAOK1, TBC1D9, TLR5, TMEM176B, XPO1, XYLT1, YOD1, YWHAG, ZDHHC1, ZNF296
